Paper: PMC12558366
Source: Rummagene, which extracts columns of genes from supplementary tables. Genes are given as human symbols even where the study used another organism, and not in the table's order.

Column: KAUP_A_2468139_SM6128.docx-3-Gene_Name
Genes (42): ACTB, ALB, ATP5F1A, DDX17, DSG1, EEF1A1, G3BP2, H1-3, HNRNPA1, HNRNPU, HRNR, HSPA1A, HSPD1, IGF2BP1, KRT1, KRT10, KRT14, KRT15, KRT16, KRT17, KRT2, KRT5, KRT6C, KRT74, KRT8, KRT9, LCN1, NUCLEOLIN, PABPC1, PARP1, PCMT1, RPL18, RPLP0, RPS13, RPS16, RPS18, RPS25, RPS3A, RPS4X, RPS5, TUBB, XRCC6

Column: KAUP_A_2468139_SM6128.docx-4-RPL13
Genes (37): ANXA2, ATP5F1B, DSP, FLG2, FMR1, H4C8, HNRNPC, HNRNPD, HNRNPM, HSP90AB1, ILF2, JUP, KRT78, LRRC59, PHB2, RBM14, RBMX, RPL10A, RPL11, RPL21, RPL23A, RPL24, RPL6, RPL7, RPL7A, RPL8, RPS14, RPS17, RPS19, RPS2, RPS20, RPS8, RPSA, SLC25A5, TSLIG3A, XPNPEP3, XRCC5

Column: KAUP_A_2468139_SM6128.docx-5-NPM1
Genes (33): BRI3BP, CTSD, DCD, DSC1, ELAVL1, EMD, G3BP1, GSTP1, KPRP, KRT80, LRPPRC, LYZ, MTDH, NUFIP2, PHB1, PHGDH, PIP, PKP1, RPL10, RPL15, RPL27, RPL28, RPL30, RPL32, RPL9, RPS12, RPS9, RRBP1, S100A7, S100A8, SEMG1, SERPINB12, TMPO

Column: KAUP_A_2468139_SM6128.docx-6-Unnamed_0
Genes (41): ALOX12B, ALYREF, ATXN2L, C18orf63, CANX, CASP14, CCT2, CKB, CSF2RB, DDX1, DHX9, ENO1, FAU, GARIN1A, GPI, H2BC5, HNRNPK, HNRNPR, HOXB3, HSPB1, KPLCE, LDHB, MT-CO2, PRDX1, PTBP1, RPL19, RPL23, RPL3, RPL35, RPL36, RPL36A, RPL38, RPN1, RPS11, RPS23, RPS26, RPS6, RPS7, RTCB, VWA8, YWHAZ

Column: KAUP_A_2468139_SM6128.docx-7-ABCA10
Genes (6): ATAD3A, ILF3, NACA, PCBP1, RPLP2, TUFM

Column: KAUP_A_2468139_SM6128.docx-8-Gene_Name
Genes (43): ACTB, ATP5F1A, ATXN2L, CAPRIN1, DCD, DDX5, DHX9, DSG1, EEF1A1, FMR1, FXR2, G3BP2, H1-3, H4C8, HNRNPA1, HNRNPU, HRNR, HSPA1A, HSPA8, IGF2BP1, KRT1, KRT10, KRT14, KRT16, KRT17, KRT2, KRT5, KRT6C, KRT74, KRT9, PABPC1, PARP1, PCMT1, RBM14, RPS18, RPS25, RPS27A, RPS3, RPS3A, SLC25A5, TUBB, UPF1, XRCC6

Column: KAUP_A_2468139_SM6128.docx-9-ILF2
Genes (39): ANXA2, ATP5F1B, CCT8, DDX1, DDX3X, DHX30, DSP, EIF4G1, ELAVL1, FLG2, FXR1, HNRNPA2B1, HNRNPC, HNRNPM, HSPD1, IGF2BP3, KRT78, NUCLEOLIN, NUFIP2, PKP1, PTBP1, RPL11, RPL13, RPL18, RPL23A, RPL6, RPS11, RPS13, RPS16, RPS2, RPS20, RPS4X, RPS5, RPS8, RPSA, S100A8, TSLIG3A, XPNPEP3, XRCC5

Column: KAUP_A_2468139_SM6128.docx-10-RPS9
Genes (37): DSC1, EIF2S3, EWSR1, FASN, H2AC17, H3-3A, HNRNPR, ILF3, KIF1A, KPLCE, KPRP, KRT80, LCN1, LDHB, LYZ, NPM1, PHB1, PHGDH, PIP, PRKDC, RBMX, RPL15, RPL17-C18orf32, RPL19, RPL23, RPL24, RPL27A, RPL35, RPL7, RPL9, RPLP0, RPS14, RPS26, RTCB, SBSN, SERPINB12, SLC25A3

Column: KAUP_A_2468139_SM6128.docx-11-CTSD
Genes (41): ATAD3A, CCT7, CLTC, COPA, CSF2RB, CSTA, DBT, DDB1, DMBT1, DNAJA1, ENO1, G3BP1, H2BC15, HNRNPA0, HNRNPA3, HNRNPK, HNRNPL, IMPA1, LOC122539214, MCF2L, MOCS1, MTHFD1, PABPC1L, PGAM5, PHB2, RPL10, RPL10A, RPL36, RPL38, RPS12, RPS17, RPS19, RPS27, RPS6, RPS7, SFXN1, SLC25A13, SULF2, TMPO, UTY, YBX3
